Paper: PMC12590641
Gene lists read by software from the paper's tables and supplementary files (Rummagene). Names were converted to human gene symbols, whatever the organism studied; row order is not kept.

Column: 40364_2025_Article_858.nxml-Table_1-METTLS
Genes (27): CSKMT, EEF1AKMT2, EEF1AKMT3, ETFBKMT, METTL1, METTL13, METTL14, METTL15, METTL16, METTL17, METTL18, METTL21A, METTL21C, METTL22, METTL23, METTL2A, METTL2B, METTL3, METTL4, METTL5, METTL6, METTL8, METTL9, NTMT1, NTMT2, TRMT44, VCPKMT
